Paper: PMC12675819
Source: Rummagene, which extracts columns of genes from supplementary tables. Genes are given as human symbols even where the study used another organism, and not in the table's order.

Column: mmc2.docx-0-Mutated_genes_in_our_study
Genes (7): DSG2 FHOD3 GJA5 LAMA4 MYO6 PRDM16 RBM20
